Paper: PMC3589714
Source: Rummagene, which extracts columns of genes from supplementary tables. Genes are given as human symbols even where the study used another organism, and not in the table's order.

Column: NIHMS51004-supplement-1.pdf-2-PCNA
Caption: hepatocytes transduction can be achieved by a single injection (up to 60% of hepatocytes, **Supplementary Fig. 1a**)
Genes (25): CCND2 CCND3 CCNG2 CDC45 CDK2 CDKN1A E2F4 E2F5 GADD45A MCM2 MCM3 MCM5 MCM6 MCM7 MDM2 MYC ORC2 ORC6 POLE POLE2 PRIM1 PRIM2 RBL1 RPA2 TFDP2

Column: NIHMS51004-supplement-1.pdf-3-CDKN1A
Caption: hepatocytes transduction can be achieved by a single injection (up to 60% of hepatocytes, **Supplementary Fig. 1a**)
Genes (21): CCNE1 CDC25A CDC45 CREB3L1 E2F1 E2F6 GADD45A MCM2 MCM6 MCM7 MDM2 MNAT1 MYC ORC2 ORC4 POLE PRIM1 PRIM2 RBL1 RPA1 TP53

Column: NIHMS51004-supplement-1.pdf-4-MYC
Caption: hepatocytes transduction can be achieved by a single injection (up to 60% of hepatocytes, **Supplementary Fig. 1a**)
Genes (6): CDC25A GADD45A MCM2 MDM2 ORC2 TP53

Column: NIHMS51004-supplement-1.pdf-5-RPA1
Caption: hepatocytes transduction can be achieved by a single injection (up to 60% of hepatocytes, **Supplementary Fig. 1a**)
Genes (6): CCNE2 CDKN2D E2F1 MNAT1 POLA2 TFDP2

Column: NIHMS51004-supplement-1.pdf-6-BUB3
Caption: hepatocytes transduction can be achieved by a single injection (up to 60% of hepatocytes, **Supplementary Fig. 1a**)
Genes (42): ABL1 ANAPC4 BUB1 BUB1B CCND2 CCND3 CDC14A CDC16 CDC25B CDC6 CDC7 CDK2 CDK6 CDKN1A CHEK1 CREBBP DBF4 EP300 ESPL1 FZR1 GADD45A HDAC1 MAD2L1 MCM2 MCM3 MCM5 MCM6 MCM7 MDM2 ORC2 ORC6 PLK1 RBL1 SKP2 SMAD2 SMAD3 TGFB3 TP53 YWHAB YWHAG YWHAQ YWHAZ

Column: NIHMS51004-supplement-1.pdf-7-SKP2
Caption: hepatocytes transduction can be achieved by a single injection (up to 60% of hepatocytes, **Supplementary Fig. 1a**)
Genes (6): ABL1 CCND2 CREBBP EP300 YWHAB YWHAZ

Column: NIHMS51004-supplement-1.pdf-8-MAD1L1
Caption: hepatocytes transduction can be achieved by a single injection (up to 60% of hepatocytes, **Supplementary Fig. 1a**)
Genes (6): CDC16 CDK6 CDKN2D E2F1 GADD45B GSK3B

Column: NIHMS51004-supplement-1.pdf-9-UQCRFS1
Caption: hepatocytes transduction can be achieved by a single injection (up to 60% of hepatocytes, **Supplementary Fig. 1a**)
Genes (49): ATP5F1A ATP5F1D ATP5F1E ATP5MC1 ATP5MC3 ATP5ME ATP5MG ATP5PB ATP5PD ATP6V0D1 COX5A COX6C COX7A2 COX7C COX8A COXFA4 CYC1 NDUFA1 NDUFA10 NDUFA13 NDUFA3 NDUFA7 NDUFA8 NDUFA9 NDUFB10 NDUFB11 NDUFB2 NDUFB3 NDUFB5 NDUFB7 NDUFB8 NDUFB9 NDUFC1 NDUFS1 NDUFS3 NDUFS4 NDUFS5 NDUFS6 NDUFS7 NDUFS8 NDUFV1 NDUFV2 PPA2 SDHB SDHD UQCRB UQCRC1 UQCRC2 UQCRQ

Column: NIHMS51004-supplement-1.pdf-10-NDUFS6
Caption: hepatocytes transduction can be achieved by a single injection (up to 60% of hepatocytes, **Supplementary Fig. 1a**)
Genes (5): ATP5PB COXFA4 NDUFB2 NDUFB9 NDUFS8

Column: NIHMS51004-supplement-1.pdf-12-NDUFS6
Caption: hepatocytes transduction can be achieved by a single injection (up to 60% of hepatocytes, **Supplementary Fig. 1a**)
Genes (29): ATP5F1E ATP5ME ATP5MF ATP5PD ATP6V0A4 ATP6V1C2 COX6C COXFA4 NDUFA13 NDUFA3 NDUFA5 NDUFA6 NDUFA7 NDUFB10 NDUFB11 NDUFB2 NDUFB3 NDUFB4 NDUFB5 NDUFB8 NDUFB9 NDUFS3 NDUFS5 NDUFS8 NDUFV1 PPA1 PPA2 UQCR11 UQCRQ

Column: NIHMS51004-supplement-1.pdf-13-PPA1
Caption: hepatocytes transduction can be achieved by a single injection (up to 60% of hepatocytes, **Supplementary Fig. 1a**)
Genes (6): ATP4A COX15 NDUFB4 NDUFS1 NDUFS4 SDHD

Column: NIHMS51004-supplement-1.pdf-14-Unnamed_1
Caption: hepatocytes transduction can be achieved by a single injection (up to 60% of hepatocytes, **Supplementary Fig. 1a**)
Genes (54): ATP4A ATP5F1A ATP5F1B ATP5F1C ATP5F1D ATP5F1E ATP5MC3 ATP5MF ATP5PB ATP5PD ATP6V0A2 ATP6V0C ATP6V1B2 ATP6V1C1 ATP6V1E1 COX15 COX17 COX4I1 COX5A COX5B COX6A1 COX6A2 COX6B1 COX6C COX7A2 COX8A NDUFA10 NDUFA11 NDUFA5 NDUFA6 NDUFA7 NDUFAB1 NDUFB10 NDUFB4 NDUFB5 NDUFB9 NDUFC1 NDUFS1 NDUFS3 NDUFS4 NDUFS7 NDUFV1 NDUFV2 PPA1 SDHA SDHB SDHC SDHD TCIRG1 UQCRB UQCRC1 UQCRC2 UQCRFS1 UQCRH

Column: NIHMS51004-supplement-1.pdf-15-Unnamed_0
Caption: hepatocytes transduction can be achieved by a single injection (up to 60% of hepatocytes, **Supplementary Fig. 1a**)
Genes (7): ATP4A ATP5F1A ATP6V0A2 COX4I1 NDUFS7 UQCRB UQCRC2

Column: NIHMS51004-supplement-1.pdf-16-CYP51A
Caption: hepatocytes transduction can be achieved by a single injection (up to 60% of hepatocytes, **Supplementary Fig. 1a**)
Genes (5): DHCR7 HMGCR LSS MSMO1 SQLE

Column: NIHMS51004-supplement-1.pdf-17-FDPS
Caption: hepatocytes transduction can be achieved by a single injection (up to 60% of hepatocytes, **Supplementary Fig. 1a**)
Genes (9): CYP51A1 HMGCR HMGCS1 LSS MVD MVK NSDHL PMVK SQLE

Column: NIHMS51004-supplement-1.pdf-19-SC5DL
Caption: hepatocytes transduction can be achieved by a single injection (up to 60% of hepatocytes, **Supplementary Fig. 1a**)
Genes (5): FDPS HMGCR MSMO1 MVK SQLE

Column: NIHMS51004-supplement-1.pdf-20-SC5DL
Caption: hepatocytes transduction can be achieved by a single injection (up to 60% of hepatocytes, **Supplementary Fig. 1a**)
Genes (10): CYP51A1 FDFT1 FDPS HMGCR HMGCS1 MSMO1 MVD MVK NSDHL SQLE

Column: NIHMS51004-supplement-1.pdf-21-SEMA5A
Caption: hepatocytes transduction can be achieved by a single injection (up to 60% of hepatocytes, **Supplementary Fig. 1a**)
Genes (59): ARHGAP11A ARID4A ATAD2 ATE1 BMP7 CASP2 CBX5 CCN1 CDC45 CDC6 CDKN1A CITED2 DDX17 DNMT1 DPYSL2 ETV4 EZH2 FBXO5 GPRC5B HNRNPA1 KLF5 KPNB1 LIG1 MCM2 MCM3 MCM4 MCM6 MCM7 MELK MSI1 MYC NUCLEOLIN PCNA PDS5B PEG3 PLK4 POLE2 PRIM1 PRKCSH PTMA RAD51 RALY RANBP1 RBL1 RBPJ RPS19 RRM2 SFMBT1 SREK1 SRSF1 STAG1 STAG2 STMN1 SUV39H1 TLE3 TNPO2 TOPBP1 XPO5 YWHAQ
